Paper: PMC2620271
Source: Rummagene, which extracts columns of genes from supplementary tables. Genes are given as human symbols even where the study used another organism, and not in the table's order.

Column: 1471-2105-9-425.nxml--Gene_Symbol
Caption: Tables 1, 2, 3, **4**  Details of the selected genes by the frequency-based method for the Lung Cancer data setABCC3CLDN4TMEM63AERBB2CAV1ESTsGRK5CLEC3BUBE2SISL1TUBA1BFOXG1KRT5TP63TRIM29KRT6AITGA6MAPRE3VAMP2TSPYL2SNPHNME3BRD2FABP5PTMSOAZ1CBX6DSPGCLCPOLR2HGPX2HSPE1CAPN1PDGFAHADHAATF6PPLSYNE1SEMA3BFMO3GNG11ATP8A1SFNECGF1SLC16A3
Genes (43): ABCC3, ATF6, ATP8A1, BRD2, CAPN1, CAV1, CBX6, CLDN4, CLEC3B, DSP, ERBB2, FABP5, FMO3, FOXG1, GCLC, GNG11, GPX2, GRK5, HADHA, HSPE1, ISL1, ITGA6, KRT5, KRT6A, MAPRE3, NME3, OAZ1, PDGFA, POLR2H, PPL, PTMS, SEMA3B, SFN, SLC16A3, SNPH, SYNE1, TMEM63A, TP63, TRIM29, TSPYL2, TUBA1B, UBE2S, VAMP2
